Paper: PMC13639117
Source: Rummagene, which extracts columns of genes from supplementary tables. Genes are given as human symbols even where the study used another organism, and not in the table's order.

Column: v1.xml-TABLE_3-Target
Genes (7): ACTB AKT1 ALB IL6 MYC PTGS2 TNFRSF1A

Column: OPEN-15-e70312-s001.pdf-21-Target; OPEN-15-e70312-s001.pdf-49-Target
Genes (6): ACTB AKT1 ALB IL6 MYC PTGS2

Column: OPEN-15-e70312-s001.pdf-35-Target
Genes (5): ACTB ALB IL6 MYC PTGS2
